Paper: PMC11108918
Gene lists read by software from the paper's tables and supplementary files (Rummagene). Names were converted to human gene symbols, whatever the organism studied; row order is not kept.

Column: 10142_2024_1359_MOESM13_ESM.xlsx-Supplementary_Table_S5-Gene
Genes (42): KCTD14, EIF3CL, UCHL1, OAS2, HSPB9, ISG15, FAP, SERPING1, SIGLEC1, FMC1-LUC7L2, OTOF, IFIT1, HES4, CMPK2, PPP1R17, IFI27, HERC5, HESX1, LAMP3, RPL36A-HNRNPH2, PBK, PDZK1IP1, HLA-DQA2, CCDC194, SDC1, LY6E, DEFA1, KCNC3, OAS3, IFI44, EPSTI1, COL26A1, LYPD2, RSAD2, USP18, FBXO39, CTTNBP2, EXOC3L1, MLC1, SHISA4, SPATS2L, IFI44L

Column: 10142_2024_1359_MOESM15_ESM.xlsx-Supplementary_Table_S7-Gene
Genes (267): HERC5, ETV7, OLFM1, HMCN1, KIAA1958, SEMG1, OR2C3, PARP10, CPE, RTP4, PYCR1, ZNF703, RNASE1, SPNS3, DDX60, TIMM10, IFI35, MRC2, CNTNAP3, OASL, PARP12, ARPIN, IRF7, UCHL1, NAALADL2, TMEM255A, CACNA2D3, RIPK4, BNIP5, NSG2, CTTNBP2, ANKUB1, RMI2, ACOD1, ADGRD1, CROCC2, LY6G6C, SPATS2L, CD177, VSIG10L, NBN, MT-ND6, OTOF, ADAMTS7, IFI44, HP, SLC51A, RIGI, H2BC7, HESX1, XAF1, SEZ6L, H4C5, MT2A, MXRA8, SERPING1, NRXN1, TGM3, MRAS, DSP, C1QB, MYBL2, C19orf84, GPR34, RPS10-NUDT3, TMEM92, KCNH3, SDC2, IL5RA, SLC23A1, CFB, IFIT5, CASS4, RUFY4, UTF1, H4C8, AXL, FABP2, ENTPD2, OAS1, CA8, IGL, KCNS1, CXCL8, SMIM10L2A, SIGLEC8, CXCL10, H2BC8, ERICH3, EPHB3, NEURL1, SIGLEC1, BEND2, CLEC9A, HERC6, LYNX1, OR2B6, ADORA1, CD1E, SPATC1, HES4, ALOX15, TIGD3, NRCAM, PRSS33, ORM2, TPPP3, AGRN, BUB1, MOV10, OAS3, PTGDR2, TICRR, RSAD2, OAS2, EXOC3L1, PTPRU, CMPK2, AMIGO3, GALM, CXCL5, IFIT2, VWA3B, IFITM3, OR2W3, CACNG6, LAMP3, KCTD14, OTX1, PPARG, ZBTB46, VWCE, PRL, MCM10, ATF3, HEY1, THBS4, CHRFAM7A, MDK, SAMD9L, ADAMTS2, CCL8, NEXN, PLAAT2, GGTA1, ADAMTS5, FXYD7, RTN1, OR10G4, CNTNAP3B, KNDC1, EMP1, PCOLCE2, UBQLNL, PCSK9, CD300LD, C3AR1, ANGPT1, LAG3, EPSTI1, CCNA1, ISG15, CLEC5A, BICDL2, PKD2L1, CCDC194, USP18, CD1C, PITX1, LKAAEAR1, H6PD, CREB3L1, ANKRD2, KIR2DL4, CDC45, IFI27, NKAIN1, IFIH1, DEPP1, GBP1, TRIM6, MMP8, FCER1A, PMP22, LGALS2, TMT1B, EIF2AK2, CHAC1, H2BC5, CD70, CAPN11, EPHB2, HSPB9, CD274, ANKRD45, MX1, CLC, PLAAT5, IFIT3, SDC1, KRT7, PLSCR4, PDZK1IP1, CYP7B1, BATF2, PGM5, PLSCR1, FBXO6, IFI44L, LIF, CDC6, KISS1R, CCN3, ORM1, BAIAP3, ODAD4, FOSL1, CFAP45, H3C8, ZNF684, CXCL11, H2BC6, SLC26A8, IL34, ITGA7, SEPTIN4, CNGA4, FAM20A, DHX58, CCDC170, PLAAT1, ADAMTS14, LYPD2, ZDHHC1, PGA3, ZBP1, PHF24, PPFIA4, FAP, TSPEAR, FOXO6, FBXO39, IFIT1, BAG1, TMEM54, RBP4, SDK2, PI3, CCL2, CA12, GDF15, CYP19A1, LGALS3BP, JUP, HPN, SIGLEC12, CDKN1C, PID1, SFTPD, NOG, SPP1, AREG, C1QC, H2AC13, IFI6, MZB1, LY6E

Column: 10142_2024_1359_MOESM17_ESM.xlsx-Supplementary_Table_S9-DEGs_in_severe_COVID-19_pnuemonia_in_common_between_our_study_and_in_the_study_of_Wang_Y_et_al_Front_Immunol_2022
Genes (102): HPN, TMT1B, PI3, PHF24, EPHB2, USP18, CA12, SDC1, ISG15, NSG2, SIGLEC1, DDX60, LYNX1, JUP, BEND2, PCSK9, SLC51A, CAPN11, CFAP45, PDZK1IP1, CDC6, HERC6, CNTNAP3B, CREB3L1, NEURL1, DEPP1, PPARG, UCHL1, CDC45, MZB1, OTX1, HES4, OR2B6, ALOX15, OAS2, PYCR1, HERC5, MX1, AGRN, IFI44L, ZNF703, ADAMTS2, OR2W3, EXOC3L1, SEZ6L, ENTPD2, XAF1, LAG3, OAS3, IFI44, RNASE1, CLEC5A, ADGRD1, ITGA7, LGALS3BP, FABP2, BUB1, FCER1A, DHX58, TMEM54, SLC26A8, HP, ORM1, PCOLCE2, TMEM92, RSAD2, RUFY4, CCNA1, IFI27, ERICH3, IFIT2, TMEM255A, NOG, LAMP3, MMP8, AXL, CNTNAP3, MCM10, IFIT1, PID1, RTP4, PTGDR2, CYP19A1, LGALS2, ORM2, LY6E, MRAS, OLFM1, TPPP3, SPATS2L, OTOF, TICRR, SPATC1, CCL2, MYBL2, CD177, HESX1, CCL8, LIF, KCNH3, CMPK2, CDKN1C

Column: 10142_2024_1359_MOESM17_ESM.xlsx-Supplementary_Table_S9-DEGs_in_severe_COVID-19_pnuemonia_in_common_between_our_study_and_in_the_study_of_Jackson_et_al_Sci_Rep_12_2022
Genes (79): NEURL1, PPARG, SPATC1, PTGDR2, CROCC2, ADAMTS2, H6PD, H3C8, KIAA1958, MXRA8, NOG, OR2B6, TMT1B, LYNX1, CDC45, PLSCR1, H2BC6, TICRR, CD300LD, KCNH3, FAM20A, FAP, ZDHHC1, OLFM1, MMP8, MRAS, UCHL1, BUB1, CCNA1, CHAC1, SEZ6L, H2BC5, PCSK9, H2BC7, SLC26A8, CACNA2D3, KCNS1, ADAMTS5, BICDL2, PLAAT5, ITGA7, MZB1, CTTNBP2, TPPP3, ANKRD2, CD177, LYPD2, C3AR1, SDC1, CXCL8, H4C5, H2AC13, HP, PCOLCE2, PYCR1, HPN, EMP1, TMEM92, MYBL2, CD1C, ZNF703, TMEM54, CLEC5A, ATF3, SMIM10L2A, MCM10, HMCN1, CDKN1C, RNASE1, FOSL1, NSG2, SLC51A, LY6G6C, VSIG10L, CYP19A1, ANKUB1, FCER1A, H2BC8, CDC6

Column: 10142_2024_1359_MOESM19_ESM.xlsx-Supplementary_Table_S11-Gene_ID
Genes (42): DEPP1, ZNF469, REEP2, CASS4, MRAS, PGA3, ARPIN, TNFRSF9, LKAAEAR1, PID1, PPARG, EFCAB14, ZDHHC1, OLFM1, NEURL1, VNN1, CYP19A1, DSP, VN1R1, CCL3, RTN1, GOLGA8B, NAALADL2, KNDC1, PCSK9, TPPP3, CD70, CREB3L1, MS4A14, IFI6, CNGA4, CA12, SUSD4, TIMM10, GALM, DYRK2, C3AR1, ZNF703, ADGRD1, HSPB9, CACNA2D3, MTX3
